Gene lists read by software from the paper's tables and supplementary files (Rummagene). Names were converted to human gene symbols, whatever the organism studied; row order is not kept.

Genes (1589): ABCB1, ABCC1, ABCG2, ABL1, ACACB, ACAN, ACSS1, ACSS2, ACTA1, ACTB, ACTN1, ACTN2, ACTR1A, ADAM15, ADAM17, ADCY1, ADCY2, ADCY3, ADCY4, ADCY5, ADCY6, ADCY7, ADCY8, ADCY9, ADK, ADORA1, ADRA1A, ADRA1B, ADRA1D, ADRA2A, ADRA2C, ADRB1, ADRB2, ADRB3, AFDN, AGO1, AGO2, AGPAT2, AGT, AGTR1, AHCY, AHR, AHSA1, AIP, AKAP5, AKAP9, AKR1B1, AKT1, AKT1S1, AKT2, AKT3, ALDH1A1, ALDH1A2, ALDH3A1, ALK, ALOX5, ANAPC1, ANAPC10, ANAPC11, ANAPC2, ANAPC4, ANGPT1, ANGPT2, APAF1, APC, APEX1, APH1B, APOA1, APOB, APOE, APP, APPL1, AR, ARAF, ARF6, ARHGAP35, ARHGEF1, ARHGEF7, ARID1A, ARID4A, ARID4B, ARNT, ARRB1, ARRB2, ASAP1, ATF2, ATF3, ATF4, ATF6, ATG3, ATIC, ATM, ATP12A, ATR, AURKA, AURKB, AURKC, AVPR1A, AXIN1, AXIN2, AXL, BACE1, BAD, BAG1, BAG3, BAK1, BARD1, BAX, BAZ2A, BBC3, BCAN, BCAR1, BCL2, BCL2L1, BCL2L11, BCL3, BCL6, BCR, BDKRB1, BECN1, BHLHE41, BID, BIK, BIRC2, BIRC3, BIRC5, BLK, BLM, BMAL1, BMF, BMP1, BMP2, BMP4, BMPR1B, BMX, BRAF, BRCA1, BRD1, BRD4, BRMS1, BRPF1, BSG, BTK, BTRC, BUB1, BUB1B, BUB3, CA2, CABLES1, CACNA1C, CACNA1G, CACNA2D1, CACNB2, CACNG2, CALM1, CALM2, CALR, CAMK2A, CAMK2D, CAMK2G, CAMKK1, CAMKK2, CANX, CAPN1, CAPN2, CAPN3, CAPNS1, CARD11, CARM1, CASP1, CASP10, CASP2, CASP3, CASP6, CASP7, CASP8, CASP9, CAV1, CAV3, CBL, CBLB, CBLC, CCKBR, CCL11, CCL2, CCL7, CCL8, CCNA1, CCNA2, CCNB1, CCNB2, CCNB3, CCNC, CCND1, CCND2, CCND3, CCNE1, CCNE2, CCNF, CCNH, CCNT1, CCR1, CCR2, CCR3, CCR5, CCR9, CCT2, CD247, CD28, CD38, CD3E, CD40, CD44, CD81, CD8A, CDC14A, CDC14B, CDC16, CDC20, CDC23, CDC25A, CDC25B, CDC25C, CDC27, CDC37, CDC37L1, CDC42, CDC45, CDC6, CDC7, CDH1, CDK1, CDK14, CDK19, CDK2, CDK2AP1, CDK4, CDK5, CDK5R1, CDK6, CDK7, CDK8, CDK9, CDKN1A, CDKN1B, CDKN1C, CDKN2D, CDKN3, CDT1, CEBPA, CEBPB, CEBPD, CENPA, CFD, CFLAR, CFTR, CHD3, CHD4, CHD9, CHEK1, CHEK2, CHFR, CHRM2, CHUK, CISH, CIT, CITED1, CITED2, CKAP5, CKS1B, CKS2, CLK1, CLOCK, CLPB, CLSPN, CNR1, CNR2, COPS5, CPS1, CPT1A, CREB1, CREBBP, CREM, CRK, CRKL, CSF1R, CSF2RB, CSK, CSNK1A1, CSNK1D, CSNK1E, CSNK2A1, CSNK2A2, CSTA, CTBP1, CTCF, CTLA4, CTNNB1, CTNND1, CTSB, CTSG, CTTN, CUL1, CUL3, CXCL13, CXCL8, CXCR2, CXCR4, CYB5A, CYCS, CYP11B1, CYP11B2, CYP1A1, CYP1A2, CYP26A1, CYP2A6, CYP2B6, CYP2C9, CYP2D6, CYP2E1, CYP3A4, CYP51A1, CYP7A1, DAXX, DBF4, DBNL, DCC, DCN, DHCR7, DHX9, DLG1, DLG2, DMC1, DNAJA1, DNAJA2, DNAJA3, DNAJA4, DNAJB1, DNAJB11, DNAJB2, DNAJB4, DNAJB5, DNAJB6, DNAJB9, DNAJC3, DNAJC5, DNAJC5B, DNM1, DNM2, DNMT1, DNMT3A, DNMT3B, DOK1, DOK2, DOK4, DPP4, DRD2, DRD3, DRD4, DUSP1, DUSP10, DUSP16, DUSP2, DUSP3, DUSP4, DUSP5, DUSP6, DUSP7, DUSP8, DVL1, DVL2, DVL3, DYNC1H1, DYRK1A, DYRK1B, E2F1, E2F2, E2F3, E2F4, E2F5, EDA, EDNRA, EDNRB, EED, EEF2, EEF2K, EFNA1, EFNA2, EFNA3, EFNA4, EFNA5, EFNB1, EFNB2, EFNB3, EGFR, EGLN1, EGR1, EGR2, EHMT2, EIF2AK2, EIF2AK3, EIF2AK4, EIF3F, EIF4A1, EIF4E, EIF4EBP1, ELAVL1, ELK1, ELK4, ELP3, ENO1, EP300, EPAS1, EPHA1, EPHA2, EPHA3, EPHA4, EPHA5, EPHA6, EPHA7, EPHA8, EPHB1, EPHB2, EPHB3, EPHB4, EPHX1, EPN1, EPOR, EPRS1, EPS15, EPS8, ERBB2, ERBB3, ERBB4, ERBIN, ERC1, ERCC6, ERN1, ESR1, ESR2, ESRRA, ESRRB, ESRRG, ETS1, ETS2, ETV1, EZH2, EZR, F10, F13A1, F2, F2R, F2RL1, F2RL2, F3, F7, FADD, FAF1, FANCD2, FAS, FASLG, FASN, FAU, FBXW11, FBXW7, FCGR2A, FDFT1, FES, FGF1, FGF2, FGFR1, FGFR2, FGFR3, FGR, FHL2, FKBP1A, FKBP4, FKBP8, FLNA, FLT1, FLT3, FLT4, FMO1, FMO2, FMO3, FMO4, FN1, FOS, FOSB, FOSL1, FOSL2, FOXM1, FOXO1, FOXO3, FOXO4, FOXP3, FURIN, FYN, FZD2, FZD5, FZR1, G3BP1, G6PD, GAB1, GAB2, GABRA1, GABRA2, GABRA4, GABRA5, GABRA6, GABRB1, GABRB2, GABRB3, GABRG2, GADD45A, GADD45GIP1, GALR3, GAPDH, GAS6, GATA1, GATA2, GATA4, GATAD2A, GCK, GGCX, GHR, GHSR, GJA1, GLI1, GLI2, GLI3, GMPR, GMPR2, GNA11, GNA12, GNA13, GNA14, GNA15, GNAI1, GNAI3, GNAO1, GNAQ, GNAS, GNAT3, GNB2, GNB4, GNG2, GNRHR, GPC3, GPHN, GRAP2, GRB10, GRB14, GRB2, GRB7, GRIA1, GRIA4, GRIN1, GRIN2A, GRIN2D, GRIP1, GRK2, GRK5, GRM1, GRM5, GRPEL1, GRPEL2, GSK3A, GSK3B, GSN, GSR, GTF2B, GTF2F1, GTF3A, GUCY1A1, GUCY1A2, GUCY1B1, GUCY2C, GUCY2D, GUCY2F, GYS1, H1-1, H1-5, H2AC20, H2AX, H2AZ1, H2AZ2, H2BC1, H2BC11, H2BC12, H2BC13, H2BC15, H2BC5, H3-4, HCK, HCLS1, HCRTR1, HCRTR2, HDAC1, HDAC10, HDAC11, HDAC2, HDAC3, HDAC4, HDAC5, HDAC6, HDAC7, HDAC8, HDAC9, HELZ2, HES1, HEXIM1, HIF1A, HMG20B, HMGA1, HMGB1, HMGCR, HMOX1, HNF1A, HNF4A, HNF4G, HOMER1, HRAS, HRH3, HRH4, HSD11B1, HSD17B7, HSD3B1, HSD3B2, HSF1, HSF2, HSP90AA1, HSP90AB1, HSP90B1, HSPA1A, HSPA2, HSPA4, HSPA5, HSPA6, HSPA8, HSPA9, HSPB1, HSPD1, HSPG2, HSPH1, HTR1A, HTR1B, HTR2A, HTR2B, HTR5A, HTRA2, HTT, ICAM1, ICMT, IDH1, IFIT1, IGF1R, IGFBP3, IKBKB, IKZF1, IKZF3, IL10RA, IL12RB1, IL1B, IL2, IL2RB, IL2RG, IL4R, IL6R, IL6ST, ILK, IMPDH1, IMPDH2, INCENP, ING1, ING2, INPP5B, INPP5D, INPP5E, INPPL1, INS, INSIG1, INSM1, INSR, INSRR, IQGAP1, IRAK2, IRAK4, IRF1, IRF3, IRF5, IRF7, IRS1, IRS2, IRS4, ISG15, ITCH, ITGA4, ITGA5, ITGAL, ITGAV, ITGB1, ITGB2, ITGB4, ITGB7, ITK, ITPR1, ITPR3, ITSN1, JAK1, JAK2, JAK3, JDP2, JUN, JUNB, JUND, JUP, KAT2A, KAT2B, KAT5, KAT6A, KAT7, KCNA2, KCNA3, KCNA4, KCNA5, KCNAB1, KCNAB2, KCNAB3, KCNB1, KCNB2, KCNF1, KCNH1, KCNH2, KCNH3, KCNH4, KCNH5, KCNH6, KCNH7, KCNH8, KCNJ1, KCNMA1, KCNQ1, KDM1A, KDM4A, KDM5A, KDM6B, KDR, KEAP1, KHDRBS1, KIF11, KIF20A, KIF23, KISS1, KIT, KLF1, KLF4, KLF5, KNG1, KRAS, LAMTOR3, LAT, LCK, LCP2, LDHA, LDLR, LEF1, LEO1, LEPR, LGALS3, LIMK2, LIPE, LMO4, LNPEP, LPIN1, LRP1, LRP6, LRRK2, LTB4R, LYN, MACROH2A1, MACROH2A2, MAD2L1, MAGOH, MALT1, MAML1, MAP2K1, MAP2K2, MAP2K3, MAP2K4, MAP2K6, MAP2K7, MAP3K1, MAP3K2, MAP3K3, MAP3K4, MAP3K5, MAP3K7, MAP3K8, MAP4K1, MAP4K4, MAPK1, MAPK10, MAPK11, MAPK12, MAPK13, MAPK14, MAPK3, MAPK7, MAPK8, MAPK8IP1, MAPK8IP2, MAPK8IP3, MAPK9, MAPKAP1, MAPKAPK2, MAPKAPK3, MAPRE1, MAPT, MATK, MAVS, MAX, MBP, MC4R, MCHR1, MCL1, MCM2, MCM3, MCM4, MCM5, MCM6, MCM7, MCM8, MDM4, MED1, MED10, MED12, MED13, MED13L, MED14, MED16, MED18, MED19, MED21, MED24, MED25, MED26, MED28, MED29, MED31, MED6, MED7, MED8, MEF2A, MEF2C, MEF2D, MELK, MEN1, MET, METAP2, MIF, MITF, MKKS, MKNK1, MKNK2, MLH1, MLST8, MMP1, MMP13, MMP14, MMP2, MMP3, MMP7, MMP9, MORF4L1, MORF4L2, MPL, MRAS, MRE11, MSH2, MSH4, MSMO1, MSN, MT-CO2, MTA1, MTA2, MTA3, MTNR1A, MTNR1B, MTOR, MXD1, MYB, MYBL2, MYC, MYCN, MYD88, MYH14, MYH6, MYH8, MYL2, MYL9, MYLK, MYOD1, NAE1, NBN, NCAM1, NCBP1, NCF1, NCF4, NCK1, NCK2, NCOA1, NCOA2, NCOA3, NCOA6, NCOR1, NCOR2, NCSTN, NDC80, NEDD4, NEDD4L, NEDD8, NEDD9, NEK2, NFATC1, NFATC2, NFATC3, NFE2L2, NFKB1, NFKB2, NFKBIA, NFKBIB, NFKBIE, NFYA, NFYB, NFYC, NGF, NGFR, NHERF1, NHERF2, NKTR, NLK, NLRP1, NLRP3, NMS, NMU, NMUR2, NOD1, NOD2, NOS1, NOS2, NOS3, NOTCH1, NOTCH2, NOTCH3, NOTCH4, NPAS2, NPM1, NPR1, NPR2, NPY, NPY1R, NPY5R, NR0B1, NR0B2, NR1H2, NR1H3, NR1I2, NR2C1, NR2C2, NR2F1, NR2F6, NR3C1, NR4A1, NR4A2, NR5A1, NRAS, NRG2, NRIP1, NRP1, NSDHL, NTRK1, NTRK3, NUCLEOLIN, NUP153, NUP214, OCLN, OCRL, ODC1, OGT, OPRD1, OPRK1, OPRL1, OPRM1, ORC1, ORC2, ORC3, ORC5, ORC6, OS9, OSMR, OXTR, PABPC1, PAFAH1B1, PAG1, PAK1, PAK2, PAK3, PAK4, PAK6, PARD6A, PARK7, PARP1, PARP2, PAX6, PCNA, PDE10A, PDE11A, PDE2A, PDE4B, PDE4C, PDE4D, PDE5A, PDE7A, PDE9A, PDGFB, PDGFRA, PDGFRB, PDIA3, PDIA4, PDK1, PDPK1, PEA15, PEBP1, PELP1, PGGT1B, PGK1, PGR, PHF12, PHF21A, PHLPP1, PIAS1, PIAS2, PIAS4, PICK1, PIH1D1, PIK3CA, PIK3CB, PIK3CD, PIK3CG, PIK3R2, PIK3R3, PIK3R5, PIM1, PIN1, PINK1, PIP4K2A, PIP4K2C, PIP5K1A, PIP5K1B, PIP5K1C, PIP5KL1, PITX2, PKM, PKMYT1, PKN1, PLA2G4A, PLAT, PLAU, PLAUR, PLCB1, PLCB2, PLCB3, PLCD1, PLCD4, PLCG1, PLCG2, PLCZ1, PLD1, PLD2, PLG, PLK1, PLK2, PLK3, PLK4, PLSCR1, PLXNB1, PMAIP1, PML, PNP, POLA1, POLB, POLD1, POLE, POLE2, PPARA, PPARD, PPARG, PPARGC1A, PPIA, PPID, PPIG, PPIH, PPIL6, PPM1A, PPM1B, PPME1, PPP1CA, PPP1CC, PPP1R12A, PPP1R1B, PPP2CA, PPP2CB, PPP2R1A, PPP2R1B, PPP2R2A, PPP2R5D, PPP3CA, PPP3CB, PPP3R1, PPP5C, PRC1, PRDM1, PRDM4, PRKAA1, PRKAA2, PRKAB1, PRKACA, PRKACB, PRKACG, PRKAG1, PRKAG2, PRKAG3, PRKAR1A, PRKAR1B, PRKAR2A, PRKAR2B, PRKCA, PRKCB, PRKCD, PRKCE, PRKCG, PRKCH, PRKCI, PRKCQ, PRKCZ, PRKD1, PRKDC, PRKG1, PRKN, PRKX, PRMT1, PRMT5, PRNP, PSEN1, PSEN2, PSENEN, PSMA1, PSMA3, PSMA4, PSMA5, PSMA6, PSMB1, PSMB10, PSMB2, PSMB4, PSMB5, PSMB6, PSMB7, PSMC1, PSMC2, PSMC3, PSMC4, PSMC5, PSMC6, PSMD1, PSMD10, PSMD11, PSMD12, PSMD13, PSMD14, PSMD2, PSMD3, PSMD4, PSMD6, PSMD7, PSMD8, PSMD9, PSME4, PTAFR, PTCH1, PTCH2, PTEN, PTGER1, PTGER3, PTGES3, PTGES3L-AARSD1, PTGFR, PTGIR, PTGS2, PTK2, PTK2B, PTK6, PTPA, PTPN1, PTPN11, PTPN12, PTPN13, PTPN2, PTPN21, PTPN5, PTPN6, PTPN7, PTPRA, PTPRF, PTPRJ, PTPRR, PXN, PYGL, RAB11A, RAC1, RAC2, RAC3, RACGAP1, RACK1, RAD1, RAD17, RAD21, RAD51, RAD52, RAD9A, RAF1, RALA, RALB, RALBP1, RALGDS, RAN, RANBP2, RANBP9, RAP1A, RAP1B, RAPGEF1, RAPGEF4, RARA, RARB, RARG, RASA1, RB1, RBBP4, RBBP7, RBL1, RBL2, RBPJ, RCHY1, RCOR3, RECQL, REL, RELA, RET, RFC3, RFC4, RFC5, RGS20, RGS4, RHEB, RHOA, RHOB, RHOC, RHOG, RICTOR, RIN1, RIPK1, RIPK2, RND1, ROCK1, RORA, RORB, RORC, RPA1, RPA2, RPS2, RPS27, RPS27A, RPS3, RPS6, RPS6KA1, RPS6KA2, RPS6KA3, RPS6KA4, RPS6KB1, RPS6KB2, RPTOR, RRAS, RRAS2, RTF1, RUNX1, RUNX2, RUVBL1, RUVBL2, RXRA, RXRG, RYR2, S1PR1, S1PR3, SAE1, SAP18, SAP30, SC5D, SCN2A, SCN5A, SDC2, SDC4, SELE, SERPINB4, SERPINC1, SERPINE1, SERPINF2, SETD7, SETDB1, SF3A2, SFI1, SFN, SGK1, SH2B1, SH2D2A, SH3BP2, SH3BP5, SH3KBP1, SHB, SHC1, SHC2, SHC3, SHC4, SHH, SIAH1, SIGMAR1, SIN3A, SIN3B, SIRT1, SIRT2, SKP1, SKP2, SLC2A4, SLC6A3, SLC9A1, SMAD1, SMAD2, SMAD3, SMAD4, SMAD6, SMAD7, SMARCA1, SMARCA2, SMARCA5, SMARCB1, SMARCC1, SMARCD1, SMARCD3, SMARCE1, SMC2, SMC3, SMO, SMURF1, SMYD2, SNAI1, SNAI2, SNCA, SNCAIP, SND1, SNW1, SOCS1, SOCS2, SOCS3, SOCS4, SOCS5, SOS1, SOS2, SP1, SP3, SPHK1, SPI1, SPOP, SPRY2, SPTAN1, SQLE, SQSTM1, SRC, SREBF1, SREBF2, SRF, SRPK1, SRSF1, SSRP1, STAM2, STAT1, STAT2, STAT3, STAT4, STAT5A, STAT5B, STAT6, STIP1, STK11, STK36, STN1, STUB1, SUDS3, SUFU, SUGT1, SUMO1, SUMO2, SUMO3, SUMO4, SUPT16H, SUV39H1, SUZ12, SYK, SYNJ1, SYNJ2, SYVN1, TAB1, TAB3, TAC1, TAC3, TACR1, TADA3, TAF1, TAOK1, TBK1, TBL1X, TBL1XR1, TBP, TBXA2R, TCEA1, TCF3, TCF7L2, TDP2, TEC, TEK, TELO2, TEP1, TERF1, TERT, TFDP1, TFDP2, TGFA, TGFB1, TGFB1I1, TGFB2, TGFBR1, TGFBR2, TGM2, THBS1, THRA, THRB, TIAM1, TIMELESS, TIMP1, TIMP2, TIMP3, TIRAP, TLE1, TLE5, TLN1, TLR2, TLR3, TLR4, TLR7, TLR9, TMIGD3, TNF, TNFAIP3, TNFRSF1A, TNIP2, TNK2, TNKS, TNKS2, TNNC1, TNNI3, TNNT2, TNS1, TOP1, TOP2A, TOP2B, TOP3A, TOPBP1, TOPORS, TP53, TP53BP1, TP73, TPM1, TPM2, TPM3, TPM4, TRAF1, TRAF2, TRAF3, TRAF6, TRAP1, TRIB3, TRIM24, TRIM28, TRPC1, TRPC3, TRPC6, TRPV1, TRPV4, TSC1, TSC2, TSC22D3, TSHR, TTC12, TTC28, TTC31, TTC4, TTF1, TTK, TTR, TUBA1A, TUBA4A, TUBB1, TUBB4A, TUBB4B, TUBG1, TUBG2, TXN, TYK2, TYMS, UBA2, UBA3, UBA52, UBA6, UBB, UBC, UBE2C, UBE2D1, UBE2D2, UBE2E1, UBE2I, UBE2K, UBE2N, UBE3A, UBQLN1, UBTF, UQCRB, USP8, USP9X, UTS2R, VAV1, VAV2, VCAM1, VCP, VDAC1, VDR, VEGFA, VHL, VIM, WASL, WDR38, WDR5, WEE1, WNT1, WNT3A, WRN, WT1, WWOX, WWTR1, XIAP, XPO1, XRCC1, XRCC5, XRCC6, YAP1, YBX1, YES1, YWHAB, YWHAE, YWHAG, YWHAH, YWHAQ, YWHAZ, YY1, ZAP70, ZBP1, ZBTB16, ZC3H13, ZIC2, ZNF217, ZNF274
Column: datasheet1.csv--Label
Caption: Click here for additional data file

Paper: PMC8097175 (part 2 of 2)
